Gene lists read by software from the paper's tables and supplementary files (Rummagene). Names were converted to human gene symbols, whatever the organism studied; row order is not kept.

Genes (6): RB1, TBK1, CDK4, HSPA8, CDK6, STAT3
Column: 41698_2025_1242_MOESM1_ESM.pdf-7-p-p38T180_Y182

Paper: PMC12796156
